Gene lists read by software from the paper's tables and supplementary files (Rummagene). Names were converted to human gene symbols, whatever the organism studied; row order is not kept.

Genes (14): ICAM1, GAPDH, ASCL4, CYP7A1, CCL2, SIRT1, OSGIN1, DGAT1, FAS, FABP5, IL6, SCD, FGF21, G6PC1
Column: ADVS-12-2409516-s001.docx-2-Gene

Paper: PMC11792039
